Paper: PMC9396248 (part 4 of 5)
Gene lists read by software from the paper's tables and supplementary files (Rummagene). Names were converted to human gene symbols, whatever the organism studied; row order is not kept.

Column: LSA-2022-01442_TableS2.xlsx-topic_DGE-Gene
Genes (2423): AAMP AATF ABCB7 ABCE1 ABCF1 ABHD17A ABHD2 ACADM ACADS ACADSB ACADVL ACAP2 ACAT1 ACAT2 ACBD6 ACIN1 ACLY ACO2 ACOT13 ACOT7 ACP1 ACP5 ACSF2 ACSL4 ACSL5 ACSS1 ACTB ACTG1 ACTR10 ACTR1A ACTR2 ACTR6 ACYP1 ADCY3 ADD3 ADH5 ADI1 ADISSP ADK ADRM1 ADSS2 AGK AGPS AHCY AHI1 AHSA1 AICDA AIFM1 AIMP1 AK6 AKAP5 AKAP8 AKAP9 AKIP1 AKR1A1 AKR1B1 ALDH16A1 ALG5 ALKBH7 ALYREF AMZ2 ANAPC13 ANAPC15 ANAPC16 ANKHD1 ANKMY2 ANKRD12 ANKRD39 ANKRD49 ANTKMT ANXA1 ANXA2 ANXA7 AP1M1 AP1S1 AP1S3 AP2A2 AP2B1 AP2S1 AP3B1 AP3D1 APBB1IP API5 APMAP APOBEC3B APOE APRT ARAF ARCN1 ARF3 ARF4 ARF5 ARF6 ARFGAP1 ARFGAP3 ARFGEF1 ARFIP1 ARGLU1 ARHGAP15 ARHGAP30 ARHGDIA ARHGDIB ARHGEF3 ARHGEF6 ARID2 ARID4A ARID5B ARL1 ARL2 ARL2BP ARL6IP5 ARL6IP6 ARMC1 ARPC1B ARPC2 ARPC3 ARPC4 ARPC5 ARPC5L ARRB2 ARRDC3 ASF1A ASF1B ASH2L ASPM ASXL1 ATAD1 ATAD2 ATAD5 ATF3 ATF4 ATF7IP ATG101 ATG3 ATG5 ATG7 ATOX1 ATP1A1 ATP2B1 ATP2B4 ATP5F1A ATP5F1C ATP5F1D ATP5F1E ATP5IF1 ATP5MC1 ATP5MC2 ATP5MC3 ATP5ME ATP5MK ATP5PB ATP5PF ATP5PO ATP6V0B ATP6V0C ATP6V0D1 ATP6V1D ATP6V1E1 ATP6V1F ATP6V1G1 ATPAF2 ATRX ATXN2L ATXN7L3B AUP1 AURKAIP1 AURKB AVPI1 B2M B3GNT2 BAD BAG6 BAK1 BATF BATF3 BAZ1A BAZ1B BBS7 BCAP31 BCAS2 BCAS4 BCCIP BCKDK BCL2A1 BCL2L1 BCL3 BDP1 BECN1 BID BIN1 BIRC3 BIRC5 BLOC1S1 BNIP2 BNIP3 BOLA3 BRD2 BRD4 BRD7 BRI3BP BRIX1 BRK1 BRMS1 BRWD1 BST2 BTF3 BTF3L4 BTG1 BTG2 BUB1 BUB3 BUD23 BUD31 BYSL BZW1 BZW2 C11orf58 C12orf43 C12orf75 C15orf61 C19orf53 C1orf21 C1orf35 C1orf74 C21orf91 C5orf24 C6orf62 C9orf78 CAB39L CACYBP CALM1 CALM3 CALR CALY CAMTA2 CANX CAP1 CAPRIN1 CAPZA1 CAPZA2 CAPZB CARD19 CARHSP1 CASP3 CASP6 CASP8 CASP8AP2 CBFB CBLB CBX1 CBX5 CBX6 CCAR1 CCDC117 CCDC124 CCDC127 CCDC167 CCDC22 CCDC25 CCDC28A CCDC34 CCDC50 CCDC59 CCDC69 CCDC82 CCL20 CCL3L1 CCL5 CCNB1 CCNB2 CCNC CCND2 CCND3 CCNI CCNL1 CCPG1 CCR7 CCR9 CCS CCT2 CCT3 CCT4 CCT5 CCT7 CCT8 CD1D CD2 CD200 CD247 CD28 CD2BP2 CD37 CD38 CD3D CD3E CD3G CD4 CD40LG CD47 CD48 CD5 CD52 CD53 CD6 CD63 CD69 CD74 CD79B CD81 CD8B CD9 CDC123 CDC14A CDC20 CDC25B CDC26 CDC27 CDC37 CDC40 CDC42SE1 CDC42SE2 CDC45 CDC5L CDCA3 CDCA5 CDCA7 CDCA7L CDCA8 CDIPT CDK2 CDK2AP1 CDK2AP2 CDK4 CDK9 CDKN1B CDKN2C CDKN3 CDT1 CDV3 CEBPB CEBPZOS CELF1 CENPA CENPE CENPF CENPH CENPM CENPN CENPS CENPU CENPW CEP192 CEP20 CEP290 CEP44 CEP55 CEP78 CERS5 CETN3 CFAP36 CFDP1 CFL1 CFLAR CGA CGAS CGGBP1 CHCHD1 CHCHD10 CHCHD3 CHCHD4 CHCHD5 CHD2 CHMP4B CHMP5 CHMP6 CHORDC1 CHP1 CHRAC1 CHST13 CHTOP CHURC1 CIAO2A CIAO2B CINP CIP2A CISD2 CITED2 CKAP2 CKAP5 CKS1B CKS2 CLINT1 CLK1 CLNS1A CLSPN CLTA CLTB CMSS1 CNBP CNDP2 CNIH1 CNN2 CNOT1 CNOT10 CNOT9 CNP CNPPD1 CNPY2 CNST COA3 COA6 COL1A1 COL1A2 COL28A1 COL3A1 COMMD1 COMMD2 COMMD3 COMMD4 COMMD5 COMMD6 COMT COPB1 COPS2 COPS3 COPS5 COPS6 COPZ1 COQ10B CORO1A CORO1C COTL1 COX17 COX4I1 COX5A COX5B COX6A1 COX6C COX7A2 COX7A2L COX7B COX7C COX8A COXFA4L3 CPSF2 CPSF6 CREB3 CREBRF CRELD2 CREM CRIPT CRLS1 CRNKL1 CRTAM CRYBB1 CRYL1 CSDE1 CSE1L CSK CSNK1A1 CSNK1D CSNK1G2 CSRP1 CST3 CTBP1 CTCF CTDSPL2 CTLA4 CTR9 CTSB CTSC CTSH CTSW CTSZ CUEDC2 CUL1 CUL3 CUTA CWC15 CWC27 CWF19L2 CXCL10 CXCL14 CXCL8 CXCR3 CXCR4 CXCR5 CXCR6 CXXC1 CYB561D2 CYB5B CYBA CYBC1 CYC1 CYCS CYGB CYP51A1 CYRIB CYTH2 CYTIP CZIB DAD1 DAP3 DAPP1 DARS1 DAZAP1 DAZAP2 DBI DBNL DCK DCP2 DCTN2 DCTN3 DCTN5 DCTN6 DCUN1D5 DDIT3 DDIT4 DDOST DDT DDX1 DDX17 DDX18 DDX21 DDX23 DDX24 DDX27 DDX39A DDX39B DDX3X DDX42 DDX46 DDX47 DDX5 DDX50 DDX54 DEGS1 DENND2D DENND4C DEPDC1B DERA DERL3 DERPC DGKZ DHRS11 DHRS3 DHX15 DHX29 DHX9 DIABLO DIMT1 DIS3 DKC1 DLGAP5 DLST DNAJA1 DNAJA2 DNAJB1 DNAJB4 DNAJB9 DNAJC1 DNAJC10 DNAJC15 DNAJC19 DNAJC2 DNAJC3 DNAJC7 DNAJC8 DNAJC9 DNMT1 DOCK10 DOCK2 DOCK8 DOHH DONSON DPM1 DPM2 DPY30 DR1 DRAM2 DRAP1 DRG1 DRG2 DTNBP1 DTX2 DTYMK DUSP1 DUSP10 DUSP11 DUSP14 DUSP2 DUSP5 DUT DYNC1I2 DYNLL1 DYNLRB1 DYNLT1 DYNLT3 DYRK3 E2F4 EAF2 EAPP EBNA1BP2 ECHDC1 ECHS1 ECI2 EDF1 EED EEF1AKMT1 EEF1B2 EEF1D EEF2 EEIG1 EFHD2 EFTUD2 EGLN3 EGR1 EI24 EIF1 EIF1AX EIF1B EIF2B2 EIF2B4 EIF2S1 EIF2S2 EIF3A EIF3B EIF3D EIF3E EIF3F EIF3H EIF3I EIF3J EIF3K EIF3L EIF4A1 EIF4A2 EIF4A3 EIF4B EIF4E EIF4EBP1 EIF4G1 EIF4G2 EIF4H EIF5B EIF6 ELAVL1 ELF1 ELK3 ELL2 ELL3 ELOC ELOF1 ELOVL1 ELOVL5 ELP6 EMB EMC3 EMC4 EMC6 EMC7 EMC8 EMC9 EMD EMG1 EML4 EMP1 EMP3 ENO1 ENSA ENTPD1 EPB41 EPN1 EPRS1 EPSTI1 ERGIC2 ERH ERO1A ERP29 ERP44 ESCO2 ESD ESF1 ETF1 ETFA ETFB ETHE1 ETS1 EVI2B EVL EWSR1 EXO1 EXOC2 EXOC3 EXOSC1 EXOSC3 EXOSC4 EXOSC5 EXOSC8 EZH2 EZR F2R FABP3 FABP5 FABP6 FADD FAF2 FAM120A FAM162A FAM32A FAM3C FAM78A FASTKD4 FAXDC2 FBL FBXO32 FBXO39 FBXO5 FBXO6 FBXO9 FCER1G FDFT1 FDX1 FERMT3 FEZ2 FGL2 FH FHIP2A FIBP FIP1L1 FKBP11 FKBP3 FKBP4 FKBP5 FLI1 FLII FLNA FLOT1 FLT3LG FMC1 FMNL1 FNTA FOS FOSL2 FRMD4B FSAF1 FTL FUNDC2 FURIN FUS FUT8 FYN FYRD1 G3BP1 G3BP2 GABARAP GABARAPL1 GABARAPL2 GADD45A GADD45GIP1 GALE GAPDH GAPVD1 GATA3 GBP2 GCC2 GCHFR GCNT4 GDI2 GEMIN4 GET3 GFUS GGNBP2 GGPS1 GHITM GID8 GINS2 GLIPR1 GLIPR2 GLRX2 GLRX3 GLRX5 GLTP GM2A GMDS GMFG GMNN GMPR2 GMPS GNA15 GNAI2 GNAI3 GNB1 GNB2 GNG10 GNG2 GNL1 GNL3 GNLY GNPDA1 GOLGA7 GOLPH3L GOLT1B GON7 GORASP2 GOT2 GPANK1 GPATCH11 GPD1 GPI GPN1 GPN3 GPR108 GPR160 GPR171 GPR174 GPR18 GPR183 GPS1 GPX1 GPX3 GPX4 GRAMD2B GRAP2 GRB2 GRHPR GRK2 GRK6 GRSF1 GSPT1 GSPT2 GSR GSTA4 GSTO1 GTF2B GTF2E2 GTF2F2 GTF2H3 GTF2H5 GTF3A GTPBP4 GUK1 GUSB GYPC GZMB GZMK H1-3 H1-4 H2AC11 H2AC20 H2AC4 H2AZ1 H2AZ2 H2BC3 H3-3A H3-3B HADH HADHA HADHB HAUS1 HAUS2 HAUS6 HBS1L HCLS1 HCST HDAC1 HDAC2 HDAC3 HDDC2 HDGF HDGFL2 HDLBP HELLS HELZ HERPUD1 HES1 HEXIM2 HIF1A HIGD2A HIKESHI HINT1 HK1 HMCES HMGA1 HMGB2 HMGCR HMGCS1 HMGN2 HMGN3 HMGN4 HMMR HNRNPA1 HNRNPA3 HNRNPC HNRNPD HNRNPDL HNRNPH1 HNRNPH2 HNRNPH3 HNRNPK HNRNPM HNRNPR HNRNPU HP1BP3 HPF1 HSBP1 HSD11B1L HSD17B10 HSD17B12 HSD17B4 HSDL2 HSH2D HSP90AA1 HSP90AB1 HSPA13 HSPA14 HSPA4 HSPA4L HSPA5 HSPA8 HSPA9 HSPB1 HSPBP1 HSPD1 HSPE1 HSPH1 HTATIP2 HUS1 HYOU1 HYPK IAH1 ICA1 ICAM2 ICOS ID2 ID3 IDE IDH2 IDH3A IDH3G IFI30 IFI44L IFI6 IFIT1 IFITM3 IFNG IFNGR1 IFRD1 IFT20 IGFBP2 IK IKZF2 IKZF3 IL10 IL12RB2 IL17A IL17F IL17RA IL18R1 IL21 IL22 IL26 IL33R IL4R IL6R IL6ST IL7R ILF2 ILF3 ILK ILKAP IMMP1L IMMT IMP4 INKA1 INO80E INPP1 INPP5B INSIG1 INTS13 IPO5 IPO7 IQGAP1 IRAG2 IRF1 IRF2BP2 IRF3 IRF4 IRX3 ISCU ISG15 ISG20 ISG20L2 ITGB2 ITGB7 ITM2A ITM2B ITPA IWS1 JAK1 JAML JARID2 JCHAIN JMJD1C JMJD6 JMY JOSD1 JPT2 KARS1 KBTBD6 KCNAB2 KCNN3 KDELR1 KDELR2 KGD4 KHDRBS1 KHSRP KIF11 KIF15 KIF20B KIF22 KIF2A KIF2C KIF4A KIF5B KIFC1 KIN KIT KLF11 KLF5 KLHL15 KLRB1 KLRK1 KMT2E KNSTRN KPNA1 KPNA2 KPNA4 KPNB1 KRAS KRR1 KRTCAP2 KTN1 KXD1 LACTB LAG3 LAMP2 LAMTOR1 LAMTOR2 LAMTOR4 LAMTOR5 LANCL1 LAP3 LAPTM4A LAPTM5 LARP4 LARP7 LARS1 LASP1 LAT LBH LBR LCK LCP1 LEF1 LEO1 LEPROTL1 LFNG LGALS1 LGMN LIG1 LIMD2 LITAF LMAN1 LMAN2 LMNA LMNB1 LMNB2 LMO4 LPAR6 LRP10 LRRC1 LRRC59 LRRCC1 LSM12 LSM14A LSM2 LSM3 LSM6 LSM7 LSM8 LSP1 LTA LTAP1 LTB LUM LXN LY9 LY96 LYAR LYRM7 LYSMD2 M6PR MACROH2A1 MAD2L1 MAD2L2 MAF MAK16 MALSU1 MALT1 MANF MAP1LC3A MAP1LC3B MAP2K2 MAP2K3 MAP2K7 MAP3K7 MAPK1 MAPK6 MAT2A MAX MAZ MBD2 MBOAT7 MCEE MCL1 MCM10 MCM2 MCM3 MCM4 MCM5 MCM6 MCM7 MCRIP1 MCRIP2 MCUB MDFIC MDH1 MDH2 ME2 MEA1 MED1 MED10 MED21 MED28 MED30 MED31 MED7 MEF2C MEMO1 MESD METAP2 METTL21A METTL23 METTL8 METTL9 MFAP1 MFF MFNG MGAT1 MGAT5 MGMT MGST1 MGST3 MIA3 MICOS10 MICOS13 MID1IP1 MIEN1 MIER1 MIF MIMS2 MIS18A MIS18BP1 MISP3 MKKS MKRN1 MLEC MLF2 MLX MMADHC MNAT1 MND1 MOB1A MOB3A MOB4 MORF4L1 MORF4L2 MOSPD3 MPC2 MPDU1 MPG MPHOSPH10 MPHOSPH6 MPP1 MPV17L2 MRPL10 MRPL11 MRPL12 MRPL13 MRPL17 MRPL18 MRPL19 MRPL20 MRPL21 MRPL22 MRPL24 MRPL27 MRPL3 MRPL34 MRPL35 MRPL36 MRPL37 MRPL38 MRPL39 MRPL4 MRPL40 MRPL41 MRPL43 MRPL44 MRPL45 MRPL48 MRPL51 MRPL52 MRPL54 MRPL55 MRPL57 MRPL58 MRPL9 MRPS10 MRPS11 MRPS12 MRPS14 MRPS15 MRPS18A MRPS18C MRPS2 MRPS23 MRPS24 MRPS25 MRPS26 MRPS31 MRPS33 MRPS6 MRPS7 MRPS9 MRRF MRTO4 MS4A1 MSH6 MSMO1 MSRB1 MT-ATP6 MT-CO1 MT-CO2 MT-CO3 MT-CYB MT-ND1 MT-ND2 MT-ND3 MT-ND4 MT-ND4L MT-ND5 MT-ND6 MT1A MTA2 MTDH MTFR2 MTHFD1 MTPN MTRES1 MTREX MTX2 MX1 MX2 MXD3 MYBBP1A MYBL2 MYD88 MYDGF MYG1 MYL6 MYO1F MYO1G MYO5A MZB1 MZT1 NAA10 NAA15 NAA20 NAA25 NAA38 NAB1 NABP1 NACC1 NAE1 NAF1 NAMPT NANS NAP1L1 NAP1L4 NAPA NARS1 NASP NAT10 NAXD NAXE NCALD NCAPD2 NCAPD3 NCAPG NCAPH NCAPH2 NCBP2 NDC80 NDE1 NDEL1 NDFIP1 NDFIP2 NDUFA1 NDUFA10 NDUFA11 NDUFA13 NDUFA6 NDUFA8 NDUFA9 NDUFAF3 NDUFAF8 NDUFB10 NDUFB11 NDUFB2 NDUFB4 NDUFB6 NDUFB7 NDUFB8 NDUFB9 NDUFC1 NDUFC2 NDUFS2 NDUFS3 NDUFS4 NDUFS5 NDUFS6 NDUFS7 NDUFS8 NDUFV1 NDUFV2 NDUFV3 NEDD4L NEDD8 NEK2 NELFE NFIL3 NFKB1 NFKBIA NFKBID NFKBIZ NFYB NFYC NHERF1 NIFK NIPSNAP3B NIT2 NKAP NKAPD1 NKG7 NMD3 NME1 NME2 NMT1 NNT NOAZFP NOB1 NOC2L NOCT NOL7 NOLC1 NONO NOP10 NOP53 NOP56 NOP58 NOPCHAP1 NPEPPS NPL NPM1 NPM3 NPTN NR3C1 NR4A1 NR4A2 NRBF2 NRM NSD3 NSMCE1 NSMCE2 NSMCE4A NSUN2 NT5C NT5DC2 NTAN1 NTPCR NUCKS1 NUCLEOLIN NUDC NUDCD2 NUDCD3 NUDT1 NUDT21 NUDT5 NUDT9 NUF2 NUFIP1 NUP37 NUP43 NUP50 NUP54 NUP85 NUP88 NUP93 NXF1 NXT1 NXT2 OARD1 OAS2 OAZ1 OAZ2 OCIAD1 ODC1 ODF2 ORAI3 ORC1 ORC6 OSER1 OSTF1 OTUB1 OVCA2 OXA1L P2RY10 P4HB PABPC1 PABPN1 PACSIN2 PAFAH1B2 PAFAH1B3 PAIP2 PAK1IP1 PAK2 PAPSS1 PARK7 PARP1 PARP14 PARP2 PARVG PAXX PBDC1 PBK PBRM1 PCBD2 PCBP2 PCID2 PCLAF PCMT1 PCNA PCYOX1 PDAP1 PDCD1 PDCD10 PDCD11 PDCD4 PDCD5 PDCD6 PDE4B PDE6D PDHB PDIA3 PDIA4 PDIA6 PDK1 PDLIM7 PDXK PDZD11 PEA15 PECAM1 PEDS1 PEF1 PELP1 PEPD PET100 PFDN1 PFDN2 PFDN4 PFKFB3 PFKP PFN1 PGK1 PGM1 PGS1 PHAX PHB1 PHB2 PHF11 PHF20 PHF5A PHGDH PHLDA2 PHTF1 PI4K2B PIBF1 PIGX PIGY PIH1D1 PIK3IP1 PIK3R1 PIM2 PIMREG PIN1 PIN4 PIP4P1 PITHD1 PKIG PKM PLAAT3 PLAC8 PLAGL1 PLAGL2 PLEKHA1 PLEKHB2 PLGRKT PLIN2 PLK3 PLP2 PLSCR3 PLVAP PMAIP1 PMPCB PNISR PNKP PNN PNRC1 PNRC2 POC1A POLD1 POLD3 POLDIP2 POLDIP3 POLE3 POLE4 POLR1C POLR1G POLR1H POLR2B POLR2D POLR2E POLR2F POLR2G POLR2H POLR2I POLR2K POLR2M POLR3D POMP POP4 POP7 POU2AF1 PPA2 PPCS PPHLN1 PPIB PPID PPIF PPIG PPIH PPIL1 PPIL4 PPM1A PPM1G PPP1CA PPP1CB PPP1R10 PPP1R11 PPP1R15A PPP1R18 PPP1R8 PPP2CA PPP2R1A PPP2R1B PPP2R2A PPP2R5A PPP2R5C PPP4C PPP4R2 PPP4R3B PPP6C PQBP1 PRDM1 PRDX2 PRDX3 PRDX4 PRDX5 PRDX6 PRELID1 PRIM2 PRKAR1A PRKCSH PRMT1 PRMT5 PRPF19 PRPF3 PRPF31 PRPF38A PRPF4 PRPF40A PRPF8 PRPS1 PRR7 PRRC2C PSAP PSENEN PSIP1 PSMA3 PSMA4 PSMA6 PSMA7 PSMB1 PSMB10 PSMB2 PSMB3 PSMB4 PSMB6 PSMB7 PSMB8 PSMB9 PSMC1 PSMC2 PSMC3 PSMC4 PSMC5 PSMC6 PSMD1 PSMD12 PSMD13 PSMD14 PSMD2 PSMD3 PSMD6 PSMD7 PSME3 PSME3IP1 PSTPIP1 PTBP1 PTBP3 PTDSS1 PTGER2 PTGER4 PTGES3 PTMA PTP4A1 PTP4A2 PTPA PTPMT1 PTPN1 PTPN18 PTPN6 PTPN7 PTPRC PTPRCAP PTRH2 PUF60 PUM3 PVRIG PXK PYCR3 PYGO1 R3HDM1 RAB10 RAB11A RAB11B RAB12 RAB1A RAB1B RAB21 RAB24 RAB27A RAB2A RAB5A RAB7A RAB8A RABEP1 RABGGTB RAC1 RAC2 RACGAP1 RACK1 RAD21 RAD23A RAD51AP1 RAE1 RALA RALBP1 RALY RAN RANBP1 RANGRF RAP1A RAP1B RARS1 RASA1 RASA3 RASAL2 RASGEF1B RASGRP2 RASL11A RBBP4 RBBP6 RBBP7 RBM14 RBM15 RBM17 RBM18 RBM25 RBM26 RBM38 RBM39 RBM4 RBM42 RBM5 RBM8A RBMS1 RBMX RBPJ RBX1 RCC2 RCHY1 RCSD1 RDX REEP4 REEP5 REL RER1 RESF1 REX1BD REXO2 RFC1 RFC2 RFC3 RFC4 RFC5 RFESD RFTN1 RGCC RGS1 RGS16 RGS19 RGS2 RHEB RHEX RHOA RHOF RHOG RHOH RIDA RILPL2 RIOK3 RNASEH2A RNASEH2B RNASEH2C RND3 RNF115 RNF138 RNF170 RNF181 RNF19A RNF216 RNF44 RNF5 RNF7 RNH1 RNPEP RNPS1 ROCK1 ROMO1 RORA RPA1 RPA2 RPA3 RPF2 RPIA RPL10 RPL10A RPL11 RPL17-C18orf32 RPL22 RPL23 RPL26 RPL26L1 RPL27 RPL3 RPL34 RPL35 RPL36AL RPL37 RPL39 RPL5 RPL6 RPL7 RPL7A RPL7L1 RPL9 RPLP0 RPLP2 RPN1 RPN2 RPP21 RPS10-NUDT3 RPS11 RPS12 RPS13 RPS14 RPS15 RPS16 RPS17 RPS18 RPS19BP1 RPS20 RPS21 RPS23 RPS26 RPS27 RPS3A RPS4X RPS5 RPS6 RPS6KA1 RPS9 RPSA RPUSD3 RRAGC RRP15 RRP1B RSBN1L RSL1D1 RSL24D1 RSRC2 RSRP1 RSU1 RTCA RTCB RTF2 RTN4 RTRAF RUNX3 RUVBL1 RUVBL2 RWDD4 S100A10 S100A11 S100A4 S100A6 S1PR1 SAE1 SAFB SAMD11 SAMD9 SAMHD1 SAMM50 SAMSN1 SAP18 SAR1A SAR1B SARAF SARNP SASH3 SAT1 SBNO1 SC5D SCAF11 SCAF8 SCAND1 SCCPDH SCG2 SCML4 SDF2 SDF2L1 SDF4 SDHAF2 SDHB SDHC SDHD SEC11A SEC11C SEC13 SEC22B SEC31A SEC61A1 SEC61B SEC61G SEC62 SELENOF SELENOH SELENOP SELENOT SELL SERBP1 SERHL2 SERINC5 SERP1 SERPINB1 SERPINB9 SERPINI1 SERTAD1 SERTAD3 SF3A1 SF3A3 SF3B1 SF3B2 SF3B3 SF3B5 SF3B6 SFPQ SFT2D1 SGO1 SGO2 SGTA SH2D1A SH3BGRL SH3BGRL3 SH3KBP1 SHCBP1 SHFL SHKBP1 SHOC2 SIVA1 SKA2 SKIC8 SKP1 SLA SLAMF7 SLBP SLC16A3 SLC1A5 SLC25A3 SLC25A39 SLC25A4 SLC25A5 SLC25A6 SLC35B1 SLC35H1 SLC37A3 SLC38A2 SLC39A7 SLC3A2 SLC5A10 SLC66A3 SLIRP SLTM SLU7 SMAP1 SMAP2 SMARCA2 SMARCA4 SMARCA5 SMARCB1 SMARCE1 SMC1A SMC2 SMC3 SMC4 SMC6 SMDT1 SMIM20 SMIM26 SMIM7 SMNDC1 SMPDL3A SMU1 SNAP29 SNAPC2 SND1 SNF8 SNRNP200 SNRNP25 SNRNP35 SNRNP40 SNRPA1 SNRPC SNRPD1 SNRPD3 SNRPE SNRPF SNRPN SNU13 SNW1 SNX2 SNX3 SNX9 SOD1 SOD2 SON SP110 SPAG8 SPC24 SPCS1 SPCS3 SPI1 SPPL2A SPRING1 SPTAN1 SPTSSA SPTY2D1 SQLE SQSTM1 SRA1 SREBF2 SREK1 SRGN SRI SRP14 SRP19 SRP54 SRP68 SRPK1 SRPRA SRRM1 SRRM2 SRRT SRSF10 SRSF2 SRSF3 SRSF4 SRSF5 SRSF6 SRSF7 SRSF9 SS18L2 SSB SSBP1 SSH1 SSR1 SSR2 SSR3 SSR4 SSRP1 ST6GAL1 ST6GALNAC4 STAG1 STAG2 STARD3NL STAT1 STEEP1 STING1 STIP1 STK17B STK25 STK39 STMN1 STOML2 STRADB STRAP STT3A STT3B STUB1 STX10 STX11 STX12 STX8 STXBP3 SUCLA2 SUCLG1 SUCLG2 SUDS3 SUGT1 SUMO1 SUMO2 SUN2 SUPT16H SUPT3H SUPT4H1 SURF4 SUSD3 SUSD6 SUZ12 SWAP70 SYNCRIP TAB2 TAF11 TAF15 TAF1D TAF2 TAF7 TAF9 TAGAP TALDO1 TAOK3 TARS1 TATDN1 TBC1D10C TBC1D7 TBCA TBL3 TBPL1 TCEA1 TCF19 TCF25 TCF3 TCOF1 TCP1 TDP2 TECR TELO2 TENT4B TENT5A TENT5C TERF1 TERF2IP TES TEX30 TFAM TFDP1 TFF3 TFIP11 TFPT TFRC TGFBR2 TGIF2 TGIF2-RAB5IF THAP7 THOC1 THOC2 THOC5 THOC6 THOC7 THRAP3 THUMPD1 THUMPD3 THYN1 TIAM1 TIGIT TIMM10 TIMM13 TIMM17B TIMM44 TIMM50 TIMM8A TIMM8B TIMM9 TIMP1 TIPE1 TIPIN TIPRL TK1 TKT TLN1 TM2D1 TM2D3 TM9SF2 TMA7 TMBIM6 TMC8 TMCO1 TMED10 TMED4 TMED5 TMED9 TMEM107 TMEM109 TMEM11 TMEM123 TMEM129 TMEM134 TMEM147 TMEM156 TMEM160 TMEM165 TMEM170A TMEM222 TMEM258 TMEM259 TMEM263 TMEM50A TMEM50B TMEM59 TMEM60 TMEM71 TMPO TMSB10 TMUB1 TNF TNFAIP3 TNFAIP8 TNFRSF1B TNFRSF9 TNFSF8 TNFSF9 TNIP1 TNIP2 TNIP3 TNNI2 TNRC6B TOMM40 TOMM7 TOP2A TOPBP1 TOPORS TOR1A TOX TP53 TP53RK TPD52L2 TPI1 TPM2 TPM3 TPM4 TPR TPST2 TPT1 TPX2 TRA2A TRA2B TRADD TRAF3IP3 TRAF7 TRAM1 TRAPPC2 TRAPPC2L TRAPPC3 TRAPPC5 TRAT1 TRIB1 TRIM28 TRIM8 TRIP12 TRIR TRMT112 TRMT1L TRPC4AP TSC22D1 TSC22D3 TSN TSPAN14 TSPO TSR2 TSR3 TSTD1 TTLL12 TTYH1 TUBA1B TUBA4A TUBB TUBB2B TUBB4B TUFM TUT4 TWF2 TXK TXN2 TXNDC15 TXNDC17 TXNDC9 TXNIP TXNL1 TXNL4A TXNRD1 TYMS U2AF2 U2SURP UBA1 UBALD2 UBAP2L UBB UBC UBE2A UBE2B UBE2C UBE2D2 UBE2D3 UBE2G1 UBE2K UBE2M UBE2S UBE2T UBE2V1 UBE2V2 UBE4A UBFD1 UBL3 UBL4A UBL7 UBLCP1 UBN1 UBQLN1 UBTF UBXN11 UBXN4 UCHL3 UCHL5 UCK1 UCP2 UFD1 UFL1 UFM1 UGCG UHRF1 UNC119 UNG UQCC2 UQCC3 UQCC4 UQCC5 UQCC6 UQCR10 UQCRC1 UQCRC2 UQCRQ URM1 UROD USF2 USO1 USP1 USP14 USP15 USP16 USP18 USP39 USP7 USP8 UTP11 UTP18 UTP23 UTP6 UXT VAMP5 VAMP8 VAPA VARS1 VASP VAV1 VCF1 VCP VDAC3 VIM VMP1 VPS25 VPS26B VPS28 VPS29 VPS35L VPS36 VPS37B VPS72 VRK1 VTA1 VTI1B WAPL WAS WASF2 WASHC3 WDR1 WDR12 WDR18 WDR37 WDR43 WDR44 WDR45B WDR46 WDR5 WDR55 WDR76 WDR77 WDR82 WNK1 WTAP XBP1 XCL1 XPA XPO1 XPO5 XRN2 XTBD1 YAE1 YARS1 YBX3 YEATS4 YIF1A YIPF1 YIPF5 YKT6 YME1L1 YPEL3 YTHDC1 YTHDF2 YWHAB YWHAH YWHAQ YWHAZ YY1 ZAP70 ZBTB32 ZBTB38 ZBTB41 ZC3H12D ZC3H13 ZC3H15 ZCCHC17 ZCRB1 ZFAND5 ZFP36 ZFP36L1 ZFP36L2 ZFR ZMAT5 ZNF106 ZNF207 ZNF367 ZNF511 ZNF638 ZNF70 ZNF75D ZNFX1 ZNHIT1 ZNRD2 ZNRF1 ZWILCH

Column: LSA-2022-01442_TableS2.xlsx-multidim_DGE-gene
Genes (1839): ABI1 ABLIM1 ABTB2 ACADL ACADM ACOT7 ACP1 ACTB ACTG1 ACYP1 ADAT2 ADCY3 ADD3 ADGRE5 ADH5 ADK AGFG2 AGK AGR2 AHCY AHI1 AHR AIMP1 AK6 AKAP5 AKIP1 AKR1A1 AKR1B1 ALDH2 ALG14 ALG5 ALKBH3 ALYREF ANAPC13 ANAPC15 ANAPC16 ANKRD17 ANXA2 AOAH AP1M1 AP1S1 AP1S3 AP2S1 APIP APOBEC3B APTX ARF3 ARF4 ARF6 ARFGAP3 ARHGAP1 ARHGAP11A ARHGAP27 ARHGDIA ARHGDIB ARHGEF39 ARID5A ARID5B ARL2 ARL5B ARL6IP1 ARL6IP5 ARL6IP6 ARMC1 ARPC3 ARPC4 ARRB2 ARRDC3 ARV1 ASAP1 ASCC1 ASCL2 ASF1B ASH2L ASPM ASRGL1 ATAD1 ATAD2 ATAD5 ATCAY ATF3 ATF4 ATF7IP ATG12 ATG7 ATIC ATP23 ATP2B1 ATP2B4 ATP5F1C ATP5MC1 ATP5MC3 ATP5MK ATP6V0A1 ATP6V1C1 ATP6V1D ATP6V1F ATPSCKMT ATRX AURKAIP1 AURKB AVPI1 B2M B3GNT2 B4GALT1 B9D2 BAG2 BATF BAZ1A BBS7 BCAS2 BCAS4 BCAT1 BCL2A1 BCL2L1 BCL2L11 BCL6 BECN1 BHLHE40 BID BIN2 BIRC5 BLM BMF BNIP3 BRCA1 BRCA2 BRD2 BRD3 BRK1 BRWD1 BSPRY BST2 BTF3 BTG1 BTG2 BUB1 BUB3 BUD23 BUD31 C12orf43 C12orf75 C18orf32 C1orf122 C1orf21 C21orf91 C2orf76 C5orf24 CAB39L CALM3 CALR CALY CAMK4 CAMTA2 CANX CAPRIN1 CAPZA2 CARD19 CARHSP1 CASP3 CASP6 CBLB CBX1 CBX5 CCDC117 CCDC167 CCDC28A CCDC34 CCDC50 CCDC51 CCDC59 CCDC69 CCDC90B CCL5 CCNB1 CCNB2 CCND2 CCND3 CCNDBP1 CCR5 CCR7 CCR9 CCSER2 CCT2 CCT3 CCT4 CCT5 CCT7 CCT8 CD1D CD2 CD200 CD247 CD28 CD300C CD37 CD38 CD3E CD3G CD40LG CD47 CD48 CD52 CD63 CD69 CD74 CD86 CD8A CD9 CD99 CDC123 CDC20 CDC25C CDC27 CDC42SE1 CDC45 CDC5L CDC6 CDCA2 CDCA3 CDCA5 CDCA7 CDCA7L CDCA8 CDK2 CDK2AP1 CDK2AP2 CDK4 CDK9 CDKN1B CDKN2C CDKN3 CDT1 CEBPB CEBPZ CEND1 CENPA CENPE CENPF CENPH CENPL CENPM CENPN CENPO CENPQ CENPS CENPT CENPU CENPW CEP290 CEP55 CEP78 CFAP36 CFL1 CFLAR CGAS CH25H CHAF1A CHAF1B CHCHD10 CHCHD3 CHCHD5 CHCHD7 CHD3 CHEK2 CHIC2 CHMP2A CHMP5 CHORDC1 CHST10 CHST15 CHTOP CHURC1 CINP CIP2A CIRBP CISD2 CIT CITED2 CKAP2 CKAP2L CKAP5 CKS1B CKS2 CLEC2B CLK1 CLNS1A CLSPN CLTA CNN2 CNPY2 CNPY3 COA3 COA4 COL28A1 COMMD1 COMMD3 COMMD6 COPS5 COQ10B COQ5 CORO1A COX17 COX7A2 COX7B COX7C COXFA4L3 CPNE3 CPSF2 CPSF4 CRELD2 CREM CRIPT CRLS1 CRTAM CRYBG1 CSF1 CSK CSRNP1 CSRP1 CST3 CST7 CTCF CTLA4 CTPS1 CTSA CTSB CTSC CTSD CTSH CTSW CTTN CUTA CXCL14 CXCR3 CXCR4 CXCR5 CXCR6 CXXC1 CYB561D2 CYB5A CYB5B CYBA CYC1 CYCS CYGB CYTH1 DAD1 DAPL1 DAPP1 DARS1 DAZAP1 DAZAP2 DBNL DCAKD DCP2 DCTN2 DCUN1D1 DCXR DDC DDIT3 DDIT4 DDOST DDT DDX17 DDX18 DDX21 DDX27 DDX39A DDX3X DDX46 DDX5 DDX54 DDX6 DDX60 DENND2D DENND5A DEPDC1 DEPDC1B DERA DERL1 DFFB DGKZ DHCR7 DHRS3 DHX15 DIABLO DIPK1A DKC1 DLAT DLGAP5 DNAAF10 DNAJA1 DNAJA2 DNAJB1 DNAJB4 DNAJC10 DNAJC18 DNAJC19 DNAJC2 DNAJC8 DNAJC9 DNMT1 DNPH1 DNTTIP2 DOCK10 DPP3 DPP9 DPYSL2 DRG1 DTD2 DTX2 DTYMK DUSP1 DUSP10 DUSP11 DUSP14 DUSP2 DUSP23 DUSP4 DUSP5 DUSP6 DUT DYNLL1 DYNLRB1 DYNLT1 E2F2 E2F8 EBNA1BP2 ECHDC1 ECHS1 ECI2 ECT2 EDEM3 EEF1AKMT1 EEF1B2 EEF2 EEIG1 EFHD2 EGLN3 EGR1 EIF1 EIF1AX EIF1B EIF2A EIF2B2 EIF2B4 EIF2S1 EIF2S2 EIF3A EIF3D EIF3E EIF3F EIF3I EIF3L EIF4A2 EIF4A3 EIF4B EIF4E EIF4G1 EIF4H EIF5B ELF1 ELK3 ELL2 ELOC EMB EMC6 EMG1 EMP1 EMP3 ENDOD1 ENO1 ENSA ENTPD1 EPB41 EPSTI1 ERAP2 ERH ERP29 ESCO2 ESD ESPL1 ESYT2 ETF1 ETFA ETFB ETHE1 ETV3 ETV6 EVI2B EVL EWSR1 EXO1 EXOC6 EXOSC5 EZH2 EZR F2R FAAP24 FABP3 FABP5 FABP6 FADS3 FAM120A FAM185A FAM217B FAM78A FANCD2 FANCI FAS FAXDC2 FBL FBXO33 FBXO39 FBXO5 FCMR FERMT3 FEZ2 FGFR1OP2 FGL2 FH FKBP11 FKBP3 FKBP4 FKBP5 FKBP8 FLI1 FLNA FLOT1 FLT3LG FMC1 FOS FOSL2 FOXM1 FOXP3 FTL FUNDC2 FURIN FUS FUT8 G3BP1 GABARAP GABARAPL1 GABARAPL2 GADD45A GADD45B GADD45GIP1 GALK1 GAPDH GBP2 GCHFR GCNT4 GDI2 GDPD5 GEN1 GET1 GET4 GFM1 GGH GGNBP2 GINS2 GINS3 GINS4 GLA GLIPR1 GLIPR2 GLRX3 GMNN GNA13 GNA15 GNAI2 GNAI3 GNB2 GNG2 GNG3 GNL1 GNL3 GNLY GNPDA2 GOLPH3L GON7 GORASP2 GOT2 GPATCH11 GPD1 GPI GPN3 GPR160 GPR171 GPR174 GPR18 GPR183 GPR19 GPR34 GPSM3 GPX1 GPX3 GPX4 GRAMD2B GRAP GRHPR GRK3 GRK5 GSPT2 GSR GSTA4 GSTO1 GTF2F2 GTF2H5 GYPC GZMB GZMK H1-3 H1-4 H2AC11 H2AC20 H2AC4 H2AC6 H2AZ1 H2BC15 H2BC3 H3-3A H3-3B HADH HADHA HADHB HAT1 HAUS1 HAUS2 HAVCR2 HCLS1 HCST HDAC1 HDAC2 HDDC2 HDGF HDHD3 HDIP1 HELLS HELZ HERC2 HERC5 HERC6 HERPUD1 HERPUD2 HES1 HES6 HGH1 HIBCH HIF1A HIGD2A HIKESHI HINT1 HIRA HK3 HLA-DOB HMBS HMCES HMGA1 HMGB2 HMGCS1 HMGN2 HMGN3 HMGXB4 HMMR HNRNPD HNRNPDL HNRNPH1 HNRNPR HPF1 HSBP1 HSD11B1L HSDL2 HSF4 HSH2D HSP90AA1 HSP90AB1 HSPA4L HSPA5 HSPA8 HSPB1 HSPD1 HSPE1 HSPH1 HUS1 HYLS1 HYOU1 ICA1 ICAM2 ICOS ID1 ID2 ID3 IDH3A IFI30 IFI44L IFI6 IFITM3 IFNG IFNGR1 IFNGR2 IFRD1 IFT20 IFT25 IGFBP2 IKZF2 IKZF3 IL10 IL10RA IL12RB2 IL18R1 IL21 IL21R IL22 IL26 IL2RA IL2RB IL4R IL6R IL6ST IL7R ILF2 ILF3 ILK IMMP1L IMMT IMP4 INKA1 INKA2 INPP1 INPP4B INPP5D INSIG1 IPO5 IRF1 IRF2 IRF2BP2 IRF3 IRF4 IRF8 ISCU ISG15 ISG20 ITGA4 ITGB2 ITGB7 ITGB8 ITM2A ITM2B ITPA IWS1 JAML JARID2 JCHAIN JMJD1C JMJD6 JMY JOSD1 KARS1 KBTBD6 KDELR1 KDM6B KDSR KGD4 KHDRBS1 KIAA0586 KIF11 KIF15 KIF20A KIF20B KIF22 KIF2A KIF2C KIF4A KIFC1 KLF11 KLF2 KLK7 KNSTRN KNTC1 KPNA2 KPNB1 KRAS KRR1 KSR2 KXD1 LACTB2 LAG3 LAMTOR2 LAMTOR5 LAPTM5 LARP4 LASP1 LAT LAX1 LBH LBR LCK LDLRAD4 LEF1 LEO1 LFNG LGALS3BP LGALS8 LGMN LHPP LIG1 LMNB1 LMO4 LPIN1 LRP10 LRRC1 LRRC59 LRRCC1 LSM12 LSM2 LSM3 LSM6 LSM8 LSP1 LTA LTAP1 LTB LXN LY9 LY96 LYAR LYPLAL1 LYRM1 LYRM7 LYSMD2 MAD2L1 MAF MAFF MAFG MALSU1 MALT1 MANF MAP2K2 MAP2K3 MAP2K4 MAP3K1 MAP3K8 MAPK1IP1L MAPK6 MARCKS MASTL MAT2B MAX MCEE MCL1 MCM10 MCM2 MCM3 MCM4 MCM5 MCM6 MCM7 MCUB MDFIC MDH1 MDH2 MEA1 MED21 MED4 MELK MESD METAP2 METTL16 METTL21A METTL23 METTL26 METTL3 METTL8 METTL9 MFNG MFSD6 MGA MGARP MGST3 MIA3 MICOS13 MIEN1 MINDY2 MIS18A MISP3 MKKS MKRN1 MMADHC MND1 MNDA MOB3A MOSPD3 MPC2 MPG MPHOSPH10 MPP1 MPV17L2 MRPL10 MRPL11 MRPL12 MRPL13 MRPL16 MRPL20 MRPL21 MRPL22 MRPL24 MRPL27 MRPL3 MRPL34 MRPL35 MRPL38 MRPL4 MRPL40 MRPL44 MRPL51 MRPL52 MRPL55 MRPL58 MRPS11 MRPS12 MRPS14 MRPS15 MRPS23 MRPS25 MRPS26 MRPS28 MRPS31 MRPS5 MRPS6 MRTO4 MS4A1 MSH6 MSMO1 MT-ATP6 MT-CO1 MT-CO2 MT-CO3 MT-CYB MT-ND1 MT-ND2 MT-ND3 MT-ND4 MT-ND4L MT-ND6 MT1A MTBP MTFR2 MTHFD1 MTHFD2 MTO1 MTRFR MTX2 MX2 MXD3 MYBL2 MYD88 MYL9 MYO1F MZT1 NAA20 NAA38 NAB1 NAB2 NAF1 NAMPT NANS NAP1L1 NASP NCALD NCAPD2 NCAPD3 NCAPG NCAPG2 NCAPH NCAPH2 NCBP2 NCEH1 NCK1 NCK2 NCOA7 NCOR1 NDC80 NDE1 NDEL1 NDFIP1 NDUFA1 NDUFA10 NDUFA11 NDUFA13 NDUFA6 NDUFA8 NDUFA9 NDUFAF3 NDUFAF5 NDUFB10 NDUFB11 NDUFB6 NDUFB7 NDUFB8 NDUFC1 NDUFC2 NDUFS4 NDUFS7 NDUFS8 NDUFV2 NDUFV3 NEDD4L NEDD8 NEK2 NEK6 NENF NFIL3 NFKB1 NFKB2 NFKBIA NFKBIB NFKBID NFKBIZ NFYB NHEJ1 NIF3L1 NIPSNAP3B NKG7 NKRF NKX3-1 NLE1 NME1 NMI NMRAL1 NNT NOB1 NOCT NOL10 NOLC1 NONO NOP10 NOP53 NOP56 NOP58 NPL NPM2 NPM3 NR1D2 NR4A1 NR4A2 NR4A3 NRM NRP1 NRROS NSD2 NSD3 NSMAF NSMCE2 NSUN6 NT5C NT5DC2 NUB1 NUCKS1 NUCLEOLIN NUDC NUDCD1 NUDCD2 NUDT1 NUDT21 NUDT5 NUF2 NUP160 NUP205 NUP37 NXT2 OAS2 OAZ1 OBI1 OCIAD1 ODC1 ODF2 ORC1 ORC5 ORC6 OSBPL3 OSTF1 OTUB1 OXA1L OXCT1 OXLD1 P2RX7 P2RY11 PABIR2 PAK1IP1 PARP1 PARP12 PARP14 PARP2 PARP9 PARPBP PARVG PBK PCBD2 PCBP2 PCED1B PCLAF PCNA PDAP1 PDCD1 PDCD10 PDCD4 PDCD5 PDCL3 PDE3B PDE4B PDE4D PDIA3 PDIA4 PDIA6 PDK1 PECAM1 PELI1 PEPD PFDN4 PFKFB3 PFKP PFN1 PGK1 PGS1 PHACTR2 PHB1 PHB2 PHF11 PHF19 PHF5A PHF6 PHGDH PHIP PHKG2 PHLDA2 PHTF1 PIGX PIK3IP1 PIK3R1 PIM1 PIM2 PIMREG PIN4 PITHD1 PKIG PKM PKMYT1 PLAAT3 PLAC8 PLAGL1 PLAGL2 PLEK PLEKHA1 PLEKHB2 PLEKHF2 PLGRKT PLIN2 PLP2 PLSCR3 PMAIP1 PMEPA1 PNISR PNP PNPLA8 PNRC1 PNRC2 POC1A POFUT4 POLD1 POLD2 POLE POLE2 POLE4 POLQ POLR1F POLR2D POLR2E POLR2F POLR2G POLR2H POMP POP7 POU2AF1 POU2F2 PPA1 PPID PPIG PPIH PPIL1 PPIL4 PPM1G PPP1R12A PPP1R15A PPP1R15B PPP1R3E PPP2CA PPP4R3B PPWD1 PQBP1 PRDM1 PRDM4 PRDX2 PRDX3 PRDX6 PRELID1 PRIM2 PRKACB PRKCSH PRMT1 PRPF19 PRPF4 PRPSAP1 PRR11 PRR7 PSEN2 PSENEN PSIP1 PSMA3 PSMA4 PSMA6 PSMB1 PSMB3 PSMB4 PSMB7 PSMB8 PSMB9 PSMC3 PSMC3IP PSMC4 PSMC6 PSMD1 PSMD13 PSMD14 PSMD2 PSME1 PSME3IP1 PTBP1 PTGER2 PTGER4 PTMA PTP4A1 PTPMT1 PTPN1 PTPN12 PTPN18 PTPN22 PTPN6 PTPN7 PTPRC PTPRCAP PTPRE PUS1 PUS7 PVRIG PYCR1 PYM1 PYROXD1 RAB10 RAB11A RAB11B RAB12 RAB18 RAB21 RAB27A RAB2A RAB5A RAB8A RABEP1 RABGEF1 RABGGTB RAC1 RAC2 RACGAP1 RACK1 RAD1 RAD21 RAD23A RAD51 RAD51AP1 RAD54L RAE1 RALA RALY RAN RANBP1 RANBP2 RAP1A RAP1B RASA1 RASA3 RASGEF1B RASGRP2 RASL11A RBBP7 RBM17 RBM22 RBM28 RBM38 RBM39 RBM5 RBMX RBPJ RBX1 RCAN2 RCBTB2 RCC1 RCC2 RCSD1 RDH13 RDX REEP5 REL RELB REXO2 RFC1 RFC2 RFC3 RFC4 RFC5 RFESD RFK RFXAP RGCC RGS1 RGS10 RGS16 RGS19 RGS2 RHEB RHNO1 RHOA RHOC RHOF RHOG RHOH RIDA RILPL2 RIN3 RIOK3 RITA1 RMDN1 RNASEH2B RNASEH2C RND3 RNF139 RNF19A RNF34 RNPEP RNPS1 RORA RP2 RPA2 RPA3 RPAP2 RPF2 RPIA RPL10 RPL10A RPL11 RPL17-C18orf32 RPL22 RPL23 RPL26 RPL26L1 RPL27 RPL3 RPL34 RPL35 RPL36AL RPL37 RPL39 RPL5 RPL6 RPL7 RPL7A RPL9 RPLP0 RPLP2 RPN1 RPS10-NUDT3 RPS11 RPS12 RPS13 RPS14 RPS15 RPS16 RPS17 RPS18 RPS19BP1 RPS20 RPS21 RPS23 RPS26 RPS27 RPS3A RPS4X RPS5 RPS6 RPS9 RPSA RRAGC RRP1B RRP9 RSAD2 RSBN1 RSBN1L RSF1 RSL24D1 RTCB RTF2 RUNX3 RUVBL1 RUVBL2 RWDD4 RXRB S100A11 S100A13 S100A4 S100A6 S1PR1 SAMD11 SAMD4A SAMD9 SAMHD1 SAMM50 SAMSN1 SAP130 SAP18 SARAF SARNP SASH3 SASS6 SAT1 SATB1 SC5D SCAPER SCARB1 SCG2 SCML4 SDF2 SDF2L1 SDF4 SDHAF2 SDHC SDHD SEC11A SEC11C SEC24A SEC61G SEC62 SELENOH SELENOS SELL SEPTIN9 SERHL2 SERP1 SERPINB1 SERPINB9 SERPINF1 SERPINI1 SERTAD1 SF1 SF3B3 SF3B5 SFXN1 SFXN4 SGO1 SGO2 SH2D1A SH2D2A SH3BGRL3 SHCBP1 SHISA5 SHOC2 SIGIRR SIT1 SIVA1 SKA2 SKA3 SKIC8 SKIL SLA SLAMF7 SLBP SLC11A2 SLC16A3 SLC1A5 SLC25A14 SLC25A3 SLC25A5 SLC25A6 SLC29A1 SLC30A5 SLC35A5 SLC35H1 SLC38A9 SLC5A10 SLC75A1 SLC9A9 SLIRP SMARCA5 SMARCAD1 SMARCB1 SMC1A SMC2 SMC3 SMC4 SMC6 SMIM26 SMIM3 SMNDC1 SNAPC1 SND1 SNRNP25 SNRNP40 SNRPA1 SNRPC SNRPD1 SNRPD3 SNRPF SNRPN SNU13 SNX10 SNX3 SNX9 SOD1 SON SPAG8 SPATS2L SPC24 SPC25 SPDL1 SPINK4 SPOP SPPL2A SPSB1 SPTAN1 SQLE SQSTM1 SRGN SRP54 SRPK1 SRR SRSF10 SRSF3 SRSF5 SRSF6 SRSF7 SS18L2 SSBP1 SSBP4 SSH1 SSR1 SSR3 SSR4 SSRP1 ST3GAL1 ST3GAL3 ST6GAL1 ST6GALNAC2 ST6GALNAC4 ST8SIA1 STARD3NL STAT2 STAT4 STAT5A STIP1 STMN1 STT3A STX11 STXBP3 SUCLG1 SUGT1 SUN2 SUPT20H SUPT4H1 SURF2 SUSD3 SUV39H2 SWSAP1 TAB2 TAF1D TAF2 TAF9 TAGAP TAMM41 TAP1 TAPBP TARS1 TBC1D1 TBC1D10A TBC1D10B TBCA TBX21 TCF19 TCF7 TCP1 TECR TENT5A TENT5C TERF1 TESPA1 TEX30 TFDP1 TFF3 TFRC TGFB1 TGFBR2 TGIF2 THAP1 THAP3 THOC7 THUMPD1 THUMPD2 THUMPD3 THYN1 TIAM1 TIGIT TIMELESS TIMM10 TIMM13 TIMM17B TIMM8A TIMM8B TIMM9 TIMP1 TIPARP TIPE1 TIPE2 TIPE3 TJP1 TK1 TLE1 TLE4 TM2D3 TMA7 TMBIM6 TMCO1 TMED5 TMEM109 TMEM123 TMEM134 TMEM140 TMEM156 TMEM160 TMEM178A TMEM258 TMEM263 TMEM50A TMEM60 TMEM70 TMEM71 TMPO TMSB10 TMX1 TNF TNFAIP3 TNFAIP8 TNFRSF1B TNFRSF4 TNFRSF9 TNFSF10 TNFSF8 TNFSF9 TNIP3 TOB2 TOMM7 TONSL TOP2A TOPBP1 TOR4A TOX TOX2 TP53 TP53BP1 TP53I11 TP53INP1 TP53RK TPM3 TPM4 TPR TPRKB TPST1 TPT1 TPX2 TRA2A TRA2B TRAF1 TRAF3 TRAF3IP3 TRAF4 TRAM1 TRAP1 TRAPPC3 TRAPPC5 TRAPPC6A TRAT1 TREH TRERF1 TRIB1 TRIM38 TRIM44 TRIM59 TRIM8 TRIP13 TRMT1L TROAP TRPS1 TSC22D3 TSEN34 TSPAN3 TSPAN31 TSPAN5 TSPAN6 TSPO TSPYL2 TSR1 TSR3 TSTD1 TTK TTLL12 TUBA1B TUBA4A TUBB TUBB4B TUT4 TWF2 TXN2 TXNDC16 TXNDC17 TXNIP TXNL1 TXNL4A TXNL4B TYMS UBA1 UBAC1 UBALD2 UBASH3A UBB UBC UBE2C UBE2G1 UBE2J1 UBE2J2 UBE2L6 UBE2S UBE2T UBFD1 UBL3 UBN1 UBR7 UBTF UBXN11 UCHL3 UCHL5 UCK2 UCP2 UGCG UGP2 UHRF1 UMAD1 UNC119 UNG UPP1 UQCC2 UQCC4 UQCR10 UQCRC1 UQCRC2 UQCRQ USP1 USP11 USP15 USP18 UTP11 UTP25 VAMP5 VARS1 VCP VIM VMA12 VMP1 VPS37B VRK1 VTI1B WASHC3 WDR1 WDR12 WDR6 WDR77 WHAMM XBP1 XPO1 XRCC2 XRN2 XTBD1 YAE1 YBX3 YEATS4 YIPF4 YIPF6 YKT6 YTHDC1 YWHAB YWHAH YWHAQ YWHAZ ZAP70 ZBED5 ZBTB10 ZBTB2 ZBTB20 ZBTB32 ZBTB38 ZBTB41 ZC3H12A ZC3H12D ZC3H15 ZC3HAV1 ZCCHC17 ZFAND5 ZFP36 ZFP36L1 ZFP36L2 ZFR ZMAT5 ZNF106 ZNF207 ZNF367 ZNF395 ZNF618 ZNF638 ZNF75D ZNF831 ZNRF1 ZWILCH
